Paper: PMC3914334
Gene lists read by software from the paper's tables and supplementary files (Rummagene). Names were converted to human gene symbols, whatever the organism studied; row order is not kept.

Column: BMRI2014-581256.nxml--Locus
Caption: by TCS, demonstrating that iron elevation is an invariable feature of multiple PD modalities (**Table 2**)  Iron elevation (TCS) in the genetics of PDAlpha synucleinParkinPINK1DJ-1LRRK2ATP13A2PLA2G6FBXO7
Genes (7): PRKN PLA2G6 PINK1 PARK7 ATP13A2 LRRK2 FBXO7

Column: BMRI2014-581256.nxml--Gene
Genes (6): PINK1 ATP13A2 PARK7 FBXO7 LRRK2 PLA2G6
